Paper: PMC11682279
Source: Rummagene, which extracts columns of genes from supplementary tables. Genes are given as human symbols even where the study used another organism, and not in the table's order.

Column: 41598_2024_Article_82495.nxml-Table_1-Gene
Genes (9): TNFRSF11B FBN1 PRKG1 MMP2 TGFBR1 LAMA5 COL1A1 TAGLN TGFBR2
